Paper: PMC10245469
Source: Rummagene, which extracts columns of genes from supplementary tables. Genes are given as human symbols even where the study used another organism, and not in the table's order.

Column: 13287_2023_3382_MOESM1_ESM.docx-5-Thermo_Fisher_Array_Export_1
Caption: from peripheral blood mononuclear cells (PBMCs) from healthy donors (patient demographics in Additional file **1**)  Additional file 1. Supplementary Figures. Figure S1. Extended quality control performed on reprogrammed iPSC lines. A Gating strategy used for flow cytometric analysis of the selected iPSC line with isotype control. Briefly, forward and side scatter was used to identify the cell population and remove debris and other events of non-interest based on size and complexity. Width and height of cells was used to exclude the double or multiple cells from single cells. Single cells were selected for further analysis and examined for the expression of Oct4, SSEA4, Nanog and Sox2. Isotype controls were used to accurately gate positive staining and data were acquired using the CytoFLEX S flow cytometer and analysed using the CytExpert software (Beckman Coulter). B Gating strategy for cytometric analysis of Tra-1-60 and Tra-1-81 with single stain results. C Clearance of reprogramming vectors and lack of mycoplasma contamination. To test the absence of the Sendai reprogramming vectors a PCR that detects the Sendai virus genome and the transgenes, was used. PCR products were analysed by 1% agarose gel electrophoresis. iPSCs were tested for the expression of Sev, KOS, KLF4, and c-Myc with β-actin as an internal control. Infected PBMC were used as positive control for transgene presence while un-infected PBMC were used as negative control. Similarly, Mycoplasma PCR Detection Kit was used to detect contamination by 200+ strains of Mycoplasmas. This kit includes a positive Mycoplasma control and water was used as negative control. Full-length blots/gels are presented. Figure S2. Expansion and evaluation of four iPSC lines expanded in 2D planar and 3D suspension cell culture. A Cell size following 3D suspension cluster dissociation and 2D cell passaging on days 0, 3, and 5 of expansion of three iPSC lines. B Absolute cell number expansion using 2D planar and 3D suspension cell culture of iPSC line 1, C iPSC line 2, D iPSC line 3 and E iPSC line 4. F Fold expansion following 3 and 5 days of cell expansion in 2D planar and 3D suspension cell culture of four iPSC lines. Figure S3. pH and metabolite concentration in media of induced pluripotent stem cells (iPSCs) expanded in two-dimensional planar (2D) and three dimensional suspension (3D) cell culture conditions. A pH of cell culture media over time for expanded iPSCs in 2D and 3D conditions (n = 3 per group). C Glucose concentration of cell culture media over time for expanded iPSCs in 2D and 3D conditions (n = 3 per group). E Lactate concentration of cell culture media over time for expanded iPSCs in 2D and 3D conditions (n = 3 per group). G Glutamine concentration of cell culture media over time for expanded iPSCs in 2D and 3D conditions (n = 3 per group). I Lactate dehydrogenase concentration of cell culture media over time for expanded iPSCs in 2D and 3D conditions (n = 3 per group). K Ammonia conc [...]
Genes (46): TPBG, PAX6, LIN28A, SOX2, MYC, PODXL, UTF1, TBX2, HNF4A, SOX17, GATA4, CXCR4, IL6, B2M, FGF4, ACVR2B, GAPDH, CTLA4, KIT, HPRT1, HLA-A, HNF1A, ACVR1B, IL10, POU5F1, FUT4, CD274, PODXL2, FOXO1, CDH1, ITGA1, ALPL, HLA-B, SOX9, ITGA6, GDF3, NANOG, PDX1, KLF4, CIITA, FGF2, ABCG2, FGFR1, ZFP42, TERT, FOXA2

Column: 13287_2023_3382_MOESM1_ESM.docx-6-Gene
Genes (6): DNMT3B, OTX2, TBXT, NES, IDO1, PECAM1
